Paper: PMC6330440
Gene lists read by software from the paper's tables and supplementary files (Rummagene). Names were converted to human gene symbols, whatever the organism studied; row order is not kept.

Column: 12967_2019_Article_1767.nxml--Gene_symbol
Caption: miRNAs and mRNAs in terms of concordant expression changes across all examined groups (Table **3**)  Quantitative real-time polymerase chain reaction (qPCR) and mRNA microarray analysis for selected mRNAsFold changePOD 5HIF1ATLR6VEGFATHBS3NDRG2POD 10POD 15
Genes (5): CXCR2 IL1A EPHA2 FOXC1 SYNJ2BP

Column: 12967_2019_Article_1767.nxml--mRNA
Genes (5): VEGFA HIF1A TLR6 NDRG2 THBS3
